Paper: PMC11833071
Source: Rummagene, which extracts columns of genes from supplementary tables. Genes are given as human symbols even where the study used another organism, and not in the table's order.

Column: 41598_2025_Article_90155.nxml-Table_1-Primer
Genes (5): EP300 GAPDH STAT3 HSP90AB1 NR1H4

Column: 41598_2025_Article_90155.nxml-Table_2-Target
Genes (9): EP300 MTOR NR1H4 STAT3 CD4 NFKB1 TLR4 HSP90AB1 HSP90AA1

Column: 41598_2025_Article_90155.nxml-Table_3-Target
Genes (7): TLR4 EP300 HSP90AA1 STAT3 HSP90AB1 CD4 NR1H4
